Paper: PMC10196860
Gene lists read by software from the paper's tables and supplementary files (Rummagene). Names were converted to human gene symbols, whatever the organism studied; row order is not kept.

Column: mmc1.docx-1-Tukey_s_multiple_comparisons_test
Caption: Multimedia component 1
Genes (23): CCL2, CCL27, CCL7, CXCL10, CXCL9, HGF, IL10, IL13, IL15, IL18, IL2, IL3, IL4, IL5, IL6, IL7, IL9, KITLG, LIF, MIF, PDGFB, TNFSF10, VEGFA
